Source: Rummagene, which extracts columns of genes from supplementary tables. Genes are given as human symbols even where the study used another organism, and not in the table's order.

Genes (22): AKT1 AR CCNB2 CDK1 CHEK1 CHFR DUSP1 E2F1 H3-3A HIF1A IL6 MAPK1 MAPK11 MAPK8 MET PRC1 PRDX1 SRC TBX3 TP53 ULK1 YAP1
Column: cancers-13-02232.nxml--Name
Caption: TOPK-related proteins, including upstream, downstream, and transcription factors, as previously reported in the literature (**Table 1**)  Proteins regulated by TOPK involved in various pathwaysAKTARCDK1CHK1CHFRc-MYCCCNB2C2H2CREB/ATFERK2E2F1FoxM1HIF1AH3F3AhDlgIL-6JNKLGN/GPSM2MAPK11METMKP1NF-κBPRDX1PRC1RORγSRCTP53TBX3ULK1YAP1γ-catenin

Paper: PMC8124186
